Paper: PMC7683576
Source: Rummagene, which extracts columns of genes from supplementary tables. Genes are given as human symbols even where the study used another organism, and not in the table's order.

Column: Table1_v1.XLSX-GC_potential_targets-gene
Caption: Click here for additional data file
Genes (270): ABCB1, ABCB11, ABCC1, ABCG5, ABCG8, ABO, ACACB, ACE, ACHE, ACSL4, ADCY5, ADH1C, ADRB1, AHR, AKT1, ALB, ALDH1A1, ALDH1A2, ALDH2, ALOX5, AMY1A, AMY2A, AMY2B, ANPEP, ANXA1, APCS, APOB, APOE, AR, ATOX1, ATP1A1, ATP5F1A, ATP5F1B, B4GALT1, BBOX1, BCL2, BDNF, BGLAP, BIRC5, BLVRB, CA1, CA12, CA2, CA3, CA4, CA6, CACNA1A, CACNA1F, CACNA1G, CACNA1H, CACNB4, CASP3, CASP8, CASP9, CCL2, CDK1, CES1, CHD1, CNR1, COMT, COX4I1, COX5A, COX5B, COX6B1, COX6C, COX7A1, COX7B, COX7C, COX8A, CTRB1, CXCL8, CYC1, CYCS, CYP11B2, CYP17A1, CYP19A1, CYP1A1, CYP1A2, CYP1B1, CYP27B1, CYP2A6, CYP2B6, CYP2C8, CYP2C9, CYP3A4, CYP7A1, DBH, DGKA, DHCR24, DHFR, DNMT3A, EDNRA, ENO2, ESR1, ESR2, ESRRA, FECH, FGF2, G6PD, GAA, GABRA1, GABRB1, GABRB3, GABRD, GABRG2, GABRP, GABRR1, GAPDHS, GJA1, GLRA2, GLRA3, GRIN2D, GRIN3B, GSK3A, GSK3B, GSR, HCK, HIBCH, HK1, HMGB1, HMGCR, HMOX1, HSD11B1, HSD11B2, HSD17B1, HSD3B1, HSD3B2, HSP90AA1, HSPA5, HTR2A, ICAM1, IFNB1, IFNG, IKBKB, IL1B, IMPDH1, IMPDH2, ITGAL, ITGB2, LBH, LCT, LDLR, LGALS1, LGALS2, LHCGR, LMNB1, LPL, LTF, M6PR, MAP2, MAP4, MAPK1, MAPK3, MAPK8, MAPK9, MAPT, MB, MBL2, MCL1, MGAM, MIF, MLNR, MME, MMP9, MT-CO1, MT-CO2, MT-CO3, MT-CYB, NCAN, NFKB1, NFKBIA, NOS1, NOS2, NOS3, NQO1, NR1I2, NR3C1, NR3C2, ORM1, ORM2, P4HA1, PAM, PDE4A, PFN1, PGR, PHYH, PIK3R1, PIM1, PLA2G1B, PLAT, PLOD2, PLOD3, PNLIP, PNP, POLB, POMC, PON2, PPARA, PPARGC1A, PRKAB2, PRKACA, PRKCA, PRKCB, PRKCD, PRLR, PTGR2, PTGS1, PTPN1, PYGL, PYGM, RAPGEF1, RARA, RARB, RARG, RBP1, RHO, RPS6KA3, RXRA, RXRB, S100P, SDHB, SDHD, SEC14L2, SERPINA1, SERPINE1, SHBG, SI, SLC25A26, SLC25A4, SLC2A2, SLC5A1, SMARCA5, SOAT2, SP1, SRC, SRD5A1, SREBF1, SREBF2, STK17B, SULT2B1, SYT7, THRB, TKFC, TLR2, TNF, TNFRSF11B, TOP1, TOP2A, TP53, TRIM13, TRPA1, TTR, TUBB, TUBB4A, TYR, UGT1A1, UGT1A10, UGT1A3, UGT1A7, UGT1A8, UGT1A9, UGT2B15, UGT2B7, UGT3A1, UQCR11, UQCRB, UQCRC2, UQCRH, UQCRQ, VDR

Column: Table1_v1.XLSX-CP_potential_toxic_targets-gene
Caption: Click here for additional data file
Genes (1009): A2M, ABCA12, ABCA13, ABCA2, ABCA6, ABCA7, ABCB1, ABCB10, ABCB6, ABCC1, ABCC2, ABCC3, ABCC4, ABCC5, ABCC8, ABCC9, ABCE1, ABCG1, ABCG2, ABL1, ACAT1, ACHE, ACKR3, ACOX2, ACP5, ACSF2, ACSL1, ACSL4, ACTA2, ACTB, ACTG1, ADAM10, ADH7, ADK, AGR2, AGT, AHCY, AHI1, AHNAK, AHR, AIF1, AIFM1, AJUBA, AKAP12, AKAP13, AKR1B1, AKR1B10, AKR1C1, AKR1C2, AKR1C3, AKT1, AKT2, ALAD, ALB, ALDH18A1, ALDH1A1, ALDH1B1, ALDH2, ALDH5A1, ALDH7A1, ALDOA, ALOX5, AMACR, AMMECR1, AMN, ANGPTL4, ANGPTL6, ANKRD1, ANKRD34A, ANLN, ANO4, ANP32A, ANXA1, ANXA4, ANXA5, AOC3, APAF1, APEX1, APOBEC3B, APOE, APOL6, AREG, ARFGEF3, ARG2, ARHGAP11A, ARHGDIA, ARID1A, ARID1B, ARID2, ARID3B, ARRDC3, ARTN, ASF1B, ASPM, ATF2, ATF3, ATG7, ATM, ATP2A3, ATP6AP2, ATP7A, ATP7B, AURKA, AURKB, AXIN1, AXL, B2M, B4GAT1, BAG1, BAK1, BARD1, BAX, BBC3, BCAR3, BCHE, BCL2, BCL2A1, BCL2L1, BCO2, BDNF, BECN1, BID, BIRC2, BIRC5, BLVRB, BMI1, BMP2, BMP4, BMP7, BMPR1B, BNC2, BOC, BRAF, BRD4, BRIP1, BSCL2, BTG2, BTN3A2, BUB1, BUB1B, C1QTNF6, C1R, CA2, CABLES1, CABYR, CACNA1D, CACNA1G, CACNA2D1, CADM1, CALCOCO2, CALR, CAP2, CAPG, CASKIN1, CASP2, CASP3, CASP7, CASP8, CASP9, CAT, CAV1, CBR1, CBS, CCBE1, CCDC6, CCHCR1, CCL2, CCN1, CCN2, CCNA1, CCNA2, CCNB1, CCNB2, CCND1, CCND2, CCNE1, CCNE2, CCNF, CCR1, CD274, CD40, CD55, CD68, CDA, CDC20, CDC25C, CDC45, CDCA2, CDCA3, CDCA5, CDCA8, CDH1, CDH2, CDK1, CDK14, CDK4, CDKAL1, CDKL2, CDKN1A, CDKN1B, CDKN2A, CDKN2C, CDKN3, CDT1, CEACAM1, CEBPA, CEBPB, CEBPD, CELSR3, CENPA, CENPE, CENPF, CENPM, CENPU, CENPW, CEP131, CFP, CHAF1B, CHCHD10, CHD5, CHEK1, CHEK2, CHPF, CHRAC1, CHST14, CIC, CKB, CLCN3, CLDN1, CLDN4, CLN3, CLPTM1L, CMIP, CNIH3, CNKSR1, CNR1, COL11A1, COL11A2, COL15A1, COL18A1, COL1A1, COL3A1, COL5A1, COL5A2, COL6A1, COL9A2, COMT, COPS5, COPS7A, COTL1, CPEB3, CPM, CPQ, CPSF1, CRABP1, CREBBP, CRYAB, CRYBG1, CSF3R, CSNK1A1, CSPG4, CSRNP1, CSTA, CTBP1, CTNNB1, CTSC, CTSD, CTU1, CXCL14, CXCL2, CXCL8, CXCR4, CYB561A3, CYB5A, CYBB, CYGB, CYLD, CYP1A1, CYP1A2, CYP1B1, CYP26B1, CYP2A6, CYP3A4, CYP4A11, DACT1, DCN, DDIT3, DDR1, DDR2, DDTL, DDX60, DEK, DEPDC1, DEPDC1B, DEPP1, DHCR7, DHFR, DICER1, DIO2, DKK1, DLC1, DLGAP5, DLL1, DLL3, DLX1, DLX2, DMBT1, DNMT1, DNMT3B, DOCK8, DONSON, DOT1L, DPAGT1, DPYD, DSC3, DUSP1, DYNC1H1, E2F1, E2F8, EBF1, ECM1, ECT2, EDN1, EDNRA, EDNRB, EEF2, EFEMP1, EFHD1, EFNA1, EGF, EGFR, EGR1, EGR2, EHD3, EHMT2, EIF2AK2, EIF2B1, EMX1, ENO1, ENO2, ENOSF1, ENTPD1, EOMES, EP300, EPB41L3, EPHB4, EPHX1, EPS8L3, ERBB2, ERCC1, ERCC2, ERCC6, ERRFI1, ESM1, ESR1, ESR2, ETS2, ETV4, EXOSC5, FADS1, FADS2, FAM111B, FAM168A, FANCD2, FANCI, FAS, FASLG, FASN, FAT3, FBL, FBLN2, FBN2, FBXL18, FBXW7, FDFT1, FEN1, FGF2, FGF7, FGF9, FGFBP1, FGFR1, FGFR2, FGFR3, FHL3, FKBP1A, FKBP2, FKBPL, FLACC1, FLNA, FLRT3, FLT1, FN1, FOS, FOSB, FOXM1, FOXO3, FOXQ1, FST, FTO, FYN, FZD2, GABRD, GALNT12, GALNT16, GAMT, GAPDH, GAR1, GAST, GATA2, GATA5, GBP1, GDF15, GGH, GINS1, GIT1, GJB1, GKN1, GLI1, GLI2, GLIS3, GLS, GMNN, GMPR2, GNAI2, GNAQ, GNAS, GNB5, GNG11, GNG7, GNMT, GP1BB, GPC4, GPC6, GPER1, GPNMB, GPX1, GPX3, GREB1, GREM1, GRID1, GSR, GSTM1, GSTM3, GSTO1, GSTP1, GTF2IRD1, GYS2, H1-10, H1-2, H2AX, H2BC12, H4C2, H4C3, HBA1, HDAC1, HDAC4, HELLS, HERC5, HES1, HEY1, HEY2, HEYL, HHEX, HIC1, HIF1A, HJURP, HMGA1, HMGB1, HMGB2, HMGCR, HMMR, HMOX1, HNF1A, HNRNPA1, HNRNPL, HOXA10, HOXB13, HOXD11, HPSE, HPX, HRAS, HS3ST3B1, HSD11B1L, HSP90AA1, HSPA1B, HSPA2, HSPA5, HSPA8, HSPA9, HSPB1, ICAM1, ID3, IDH1, IDH2, IDO1, IFI27, IFI35, IFI6, IFIH1, IFIT1, IFIT2, IFIT3, IFITM3, IFNG, IGBP1, IGF1R, IGF2, IGF2BP1, IGF2BP2, IGFBP1, IGFBP3, IGFBP5, IGFBP6, IL10RA, IL11, IL15, IL1B, IL1R1, IL1RAP, IL32, IL4R, IL6, IL6ST, IMMP2L, IMP3, IMP4, IMPA2, INAVA, ING1, ING4, INHBB, INPP4B, INPP5E, IPO4, IQGAP3, IRAK4, IRF2, IRS1, IRS2, ISG15, ITGB1, ITGB3BP, ITGB4, ITGB6, ITIH4, ITPA, JAG1, JAG2, JAK2, JAZF1, JDP2, JPH3, JUN, JUNB, KBTBD11, KCNH1, KCNH2, KCNJ11, KDM5B, KDM6B, KEAP1, KIF11, KIF14, KIF15, KIF18A, KIF20A, KIF23, KIF2C, KIF4A, KIF7, KIT, KLF2, KLF9, KLHL27, KLK10, KLK3, KMT2A, KMT2C, KPNA2, KRAS, KRT10, KRT15, KRT17, KRT19, LAMB1, LAMP3, LANCL1, LCAT, LDHA, LEPR, LGALS1, LGALS3, LIF, LIMD2, LLGL1, LLGL2, LMNA, LMNB1, LMNTD2, LMOD1, LOXL2, LPL, LRG1, LRRK2, LSP1, LTA, LTF, LY6E, M6PR, MAGEA3, MAGEA6, MAL, MAN1B1, MAN2C1, MAOA, MAP2, MAP2K1, MAP2K6, MAP3K12, MAP3K5, MAPK1, MAPK3, MAPK8, MAPK8IP1, MAPK9, MAPRE3, MARCO, MAT1A, MBTPS1, MCM10, MCM2, MDM2, MDM4, ME1, MED1, MED12, MED14, MEIS1, MELK, MET, METTL23, METTL6, MFGE8, MGAT2, MGMT, MICA, MITF, MKI67, MLH1, MLXIPL, MMP1, MMP15, MMP2, MMP3, MMP7, MMP9, MOK, MPO, MPP1, MRAS, MRPS11, MSH2, MSH3, MSH6, MSLN, MT1A, MT1F, MT1G, MTA2, MTDH, MTOR, MUTYH, MYC, MYD88, NAA15, NAMPT, NANOG, NBAS, NCF1, NCOA3, NCOA6, NCOR1, NDNF, NDRG2, NEDD4L, NEFM, NFE2L2, NFKB1, NIFK, NIPBL, NME1, NOP58, NOS2, NOTCH1, NOTCH2, NOTCH3, NPM1, NPRL2, NQO1, NR1D2, NR1H4, NR1I2, NR2F2, NR3C1, NR4A1, NRP1, NSD1, NT5C, NTF4, NUCLEOLIN, NUDT21, OAS1, OAS3, OCLN, ODC1, OGG1, OSR2, PA2G4, PAK1, PAM, PAPPA, PARP1, PAX8, PCNA, PDGFRA, PDK4, PDYN, PECR, PEPD, PGF, PHETA1, PHEX, PHGDH, PHIP, PHLPP1, PIK3CA, PIM1, PITX1, PKMYT1, PLA2G2A, PLAC8L1, PLEKHA1, PLK1, PLSCR1, POLD3, POLR3B, POR, POSTN, PPAN, PPARA, PPARG, PPP1R14A, PPP1R1B, PPP3CA, PPRC1, PRDX1, PRDX2, PRKAB1, PRKCA, PRKCB, PRKCD, PRKCE, PRKD1, PRL, PROM1, PROS1, PROX1, PRPSAP2, PRRT2, PSAT1, PSME1, PSME2, PSRC1, PTCH1, PTEN, PTGER4, PTGS1, PTGS2, PTHLH, PTK2, PTPN11, PTPRF, PYCARD, RAD23A, RAD23B, RALGDS, RAP1GAP, RARB, RASA1, RASGRP1, RASL11A, RASSF1, RB1, RBP4, RBPJ, RCAN1, RCOR1, RDH10, RELA, RETREG1, RFC1, RGS4, RGS7, RNF34, RPS6, RPSA, RRM1, RRM2, RRS1, RSAD2, RUMY2, RUNX2, RUNX3, RXRB, RYK, S100A10, S100A4, S100A6, S100A9, S1PR4, S1PR5, SACK1D, SACK1H, SAMD9, SAPCD2, SATB1, SATB2, SC5D, SCAPER, SCG5, SDC4, SDF2L1, SERBP1, SERPINB4, SERPINB5, SERPINE1, SERTAD1, SETBP1, SFN, SFRP1, SFRP4, SH3TC1, SHANK2, SIM2, SIRT1, SIRT3, SLC16A1, SLC19A1, SLC1A1, SLC20A1, SLC22A15, SLC22A3, SLC22A8, SLC26A2, SLC29A1, SLC2A1, SLC2A2, SLC30A7, SLC31A1, SLC35D1, SLC40A1, SLC4A7, SLC7A8, SLC9A3, SMAD3, SMAD7, SMARCC1, SNAI1, SNAI2, SNAP25, SNCA, SNRPG, SOD1, SOD2, SOD3, SOX2, SOX9, SP1, SPARC, SPHK1, SPP1, SPRY2, SRD5A3, SREBF1, SREBF2, SRGAP3, SRM, ST6GAL1, STAG1, STARD8, STAT1, STAT3, STAT6, STC2, STING1, STK11, STK39, STRA6, STS, SULF2, SULT1A1, SULT2B1, SURF1, SUV39H1, SYNE1, TAF15, TAF2, TAGLN, TBX15, TCERG1L, TCF19, TCF4, TCF7L2, TCN2, TDRD7, TERT, TET2, TF, TFAP2A, TFPI2, TFRC, TGFB1, TGFB2, TGFBR1, TGM2, THADA, THRB, TIMM10, TIMP1, TK1, TLR2, TLR4, TMEM63A, TMT1A, TNC, TNF, TNFAIP3, TNFAIP6, TNFAIP8, TNFRSF10A, TNFRSF1A, TNFRSF1B, TNFSF10, TNFSF13, TOB1, TOMM40, TOP2A, TP53, TP63, TPI1, TPM1, TPM2, TPM3, TPM4, TRAF1, TRAP1, TREX1, TRIM22, TRIM28, TSC1, TSC22D1, TSEN34, TXNDC17, TXNIP, TXNRD1, TYMP, TYMS, UBE2E2, UBE2L6, UBE3A, UBR7, UCP2, UGT2B17, UMPS, UNC5C, UNG, UST, VAV1, VCAN, VEGFA, VEGFB, VIM, VIP, VSX1, VTI1A, WDR46, WDR62, WFS1, WNT11, WNT5A, WWOX, XAF1, XIAP, XPC, XRCC1, XRCC3, XRCC5, XRCC6, YAP1, YBX1, YY1, ZC4H2, ZCCHC2, ZEB2, ZFAND3, ZFP36L2, ZMIZ1, ZNF432, ZWINT

Column: Table1_v1.XLSX-common_targets-gene
Caption: Click here for additional data file
Genes (82): ABCB1, ABCC1, ACHE, ACSL4, AHR, AKT1, ALB, ALDH1A1, ALDH2, ALOX5, ANXA1, APOE, BCL2, BDNF, BIRC5, BLVRB, CA2, CACNA1G, CASP3, CASP8, CASP9, CCL2, CDK1, CNR1, COMT, CYP1A1, CYP1A2, CYP1B1, CYP2A6, CYP3A4, DHFR, EDNRA, ENO2, ESR1, ESR2, FGF2, GABRD, GSR, HMGB1, HMGCR, HMOX1, HSP90AA1, HSPA5, ICAM1, IFNG, IL1B, LGALS1, LMNB1, LPL, LTF, M6PR, MAP2, MAPK1, MAPK3, MAPK8, MAPK9, MMP9, NFKB1, NOS2, NQO1, NR1I2, NR3C1, PAM, PIM1, PPARA, PRKCA, PRKCB, PRKCD, PTGS1, RARB, RXRB, SERPINE1, SLC2A2, SP1, SREBF1, SREBF2, SULT2B1, THRB, TLR2, TNF, TOP2A, TP53
